Paper: PMC11684001
Source: Rummagene, which extracts columns of genes from supplementary tables. Genes are given as human symbols even where the study used another organism, and not in the table's order.

Column: v1.xml-Table_2-Gene_symbol
Genes (14): AXIN2 WNT16 SOX9 XRCC2 PCNA ACAN BGLAP BAX ALPL KIF26B RUNX2 PPIA BCL2 COL2A1
